Paper: PMC12134748 (part 2 of 4)
Source: Rummagene, which extracts columns of genes from supplementary tables. Genes are given as human symbols even where the study used another organism, and not in the table's order.

Column: cir-24-0746_table_s3_suppst3.xlsx-DEG_K562_exp_p_vs_mag_iso_c-Gene_symbol
Genes (2150): ABL1 ERP29 EDEM1 SURF6 RUNX3 GPRASP1 RBFOX2 EPB41L3 ZNF34 DNAI3 NBPF12 CCR7 HECTD2 FAXC PEPD ZNF585A MRPS28 SOD2 SCUBE3 ZMAT1 CD6 KCTD6 BAIAP2 ACVR2A FZD5 RRP7A KCNH3 PLOD1 OAS2 GPAT3 SPAG8 DIP2C CDC42BPG MEX3B ZNF527 ITPRIPL2 TPRG1L ZFP36L1 GAS1 RASSF2 FMNL2 CENPW MPI PPAT LRRC8D PTPN3 NDFIP2 CHODL PRKX ARRDC4 SLC60A1 CHAC1 TMPRSS3 C6orf163 ZNF852 SBK1 C2CD2 GRAMD1B SLC15A2 GCA TFRC CCND3 GBP4 ACY3 CHST2 FDPS LAX1 GRAP LRRC25 SOS2 UAP1L1 PPP1R13B ZNF331 MYO5B MGAT4A PLAT CDK2AP1 ZNF671 ZBED11 TSC22D1 DGKD FOXO3 MUC20 LONRF1 AFAP1L1 AMZ1 NECTIN3 TBC1D2 ZFP82 GLA GIGYF1 C21orf91 ANKLE1 MAP7 TTLL11 PLA2G6 ZNF793 PCK2 LEF1 XPR1 ZNF717 FHAD1 SMKR1 GNPDA1 TTC3 FSIP1 FEZ1 CLYBL ZKSCAN7 ZNF32 DHRS12 TNRC6B ZBP1 SPRY2 PSME2 AXIN1 NFATC1 TFEC AKAP19 SARAF PDGFD STAT6 HLA-DQB1 CD160 KLF12 TMEM200A CYSTM1 XRCC2 ALDH3B1 CROCC VPS9D1 ANKRD33B HPDL CD55 IKZF2 MGST1 ZNF354B IQCE TSGA10 NAA80 FAM229A NFKBIE ANK1 GZMB ERBB2 CTH ACOT11 PARD3 RCAN3 HIP1R OXCT1 HGSNAT FAM110B NDNF NBPF15 ARVCF ARL5B SPATA2L HBS1L CTSH FAM53B TANK CCDC73 FAAH ZNF233 MN1 MAPRE3 AGK AK2 PRSS57 CYSLTR2 CLTCL1 SLC39A8 TTC24 CCL20 PGBD1 ZNF626 ZNF606 GALNT6 HVCN1 STX11 THAP8 ETV5 ZNF829 MATN2 ZNF117 CD320 TLR3 DZIP1 SERPINF1 ENPP5 KIF27 PTPRE TOM1 STIP1 CD38 NLRC5 FRMD4B SLCO4A1 ZNF354C SERPINB1 BTN3A3 BCL2L11 EIF2AK2 CFAP298-TCP10L COL6A2 MX1 HLA-DRA GCNA MPP7 RPTOR MARCHF3 COL11A2 TXN SKI SFXN2 NOTCH2NLC AXL TBXA2R YWHAG ADAP1 IGSF3 CA11 AMIGO1 MAMLD1 KIFC3 PZP C1R GNA15 TNFSF10 INF2 PFN2 PRELID2 EXO5 IRF4 FADS1 JUP PECAM1 NEK8 SRSF12 RNFT1 LPP ZNF583 SRGAP3 GM2A SUN2 EPHB6 TRABD2A GNB4 PRDM1 FAM117B THRA PHOSPHO1 ZNF276 LGR6 NAV2 TRIB2 ENG LDB2 XAF1 TMEM273 CLEC4F HHLA2 PSMA3 ZBTB20 PFDN6 HMGXB3 PARP14 SLC1A5 ELOVL4 CAMK1D LY6E HMGCR TBCD ZNF44 MYO1G ZNF491 TNS4 SLC7A11 RSRP1 SLC15A3 LSS DHTKD1 ABAT HAAO ZNF469 RUNDC3B ZSCAN18 VAV2 CTSO ZNF776 TMEM169 UCP3 CDKL1 THEMIS CAPS GCH1 FAIM2 ENTR1 HDAC11 FZD3 CNN2 CAPRIN2 TP53I11 TGFB3 ZFYVE28 SLFN14 DRD2 TMED8 VAMP5 ABTB1 CFLAR RASA1 RHOB GLP1R CHN2 WDR93 IL17C LATS2 SERPINI1 HLA-DPA1 HBEGF ACTG1 TSPAN13 SEC61G KLRF1 FYN B3GNT9 FAM9B PDCD1LG2 GORASP1 NPTXR CHST13 CCL4 PDE6G TPM4 RNF207 SNX30 ZNF181 OAS3 INSRR TCFL5 STARD13 PRELID3A PAXX BAIAP2L2 HNRNPLL OSBPL7 TBC1D8 PPIL1 SUSD3 NEFH TGFBR3L HSPA6 HSPD1 CBS DRAM1 ZNF559 NR1D2 GOLM1 NCF4 C1QTNF3 PROB1 SLC43A1 STIMATE ACTR2 UBE2L5 ZNF763 GZMA PLEKHA7 RCN3 ZNF790 PHC1 PDIA5 RBMS1 CD8A AFAP1 LDHB PLEKHA5 C15orf61 MRPL17 CHEK1 HLA-DQA2 IQGAP3 FN1 MB CRYBG2 TMEM117 TRPV3 JMY MOB3B PRR5 LTB4R2 PSPH DTX1 LRRC46 TRANK1 CACFD1 ST3GAL4 PDGFRB BASP1 PGM2L1 TNFSF14 HSP90AB1 FAM3C NAGS KLHL3 RBMS3 SPOCK2 MTMR3 FSCN1 ICAM2 UBL3 KCNK5 AK4 ENPP2 BZW2 FUT7 DHCR7 PREX1 PLAC8 ANKRD53 THAP5 ABHD6 SEC31B RAG1 PLXNA2 HSPB6 PLXNC1 UBE2E2 NEIL1 SGTB PRKAG2 PHGDH RASD2 CCT8 BCO2 FGFRL1 LMO7 DNAJB2 PHLDB1 RYK ACP2 CAND2 MAGED2 KCNJ1 PLAGL2 TMEM220 SLFN11 IGSF6 BANP PWWP2B HSPA5 ZNF683 B3GNT2 ABCA2 RDX SYT11 TCF7L2 APLP1 NIBAN2 OLFM2 SLC16A9 PRDX1 SLC7A5 ADAMTS1 PCDH1 QPCT RAB13 DHRS2 TOX CGREF1 ZFP37 GALNT2 ZNF112 CYSLTR1 AFDN ASTL P2RY1 CDH24 APOO IFNAR2 RAB11FIP4 PKM CYP7B1 LRRN1 GPLD1 AVPI1 PEX5L PFKP RAB31 FMO4 IDE GPR82 SDC4 SMPDL3B TRIP6 TNFRSF18 GPR15 MT1G TNFRSF10A ZNF354A RET AUTS2 ACTN1 KCNA3 CLK4 GLI1 ZNF585B SPATA6 WNT8B ACOXL MLLT3 GPRASP2 DPEP2 ZNF77 CHD6 KLF1 HSPBAP1 PLK2 PTGER1 ZNF485 AGPAT4 BATF3 FURIN CAPG SCML4 DISP2 VAMP2 HLA-DMB SIX4 HLA-DRB5 USP6NL APOBR CCDC180 PTGDR EML6 GPR18 NABP2 SYNE2 ERI1 TMEM229B LTA YPEL3 COL23A1 RIOX2 TCN2 PLPP2 WDR54 GPR63 ZNF175 IL32 CTSF DMRT1 SSR3 KLHL24 EHBP1L1 ZNF665 CD84 CLEC9A FAR2 SEMA5B LILRB1 ZNF345 BEX5 ETV1 SESN3 ZEB2 CITED4 FMO5 SLC30A4-AS1 LPAR5 PEG10 ZNF862 XBP1 PCID2 SEMA4C TRIM39 SORBS2 EFHC2 ASIC3 CIB3 CREBBP C1QTNF6 PGAM1 SUN1 CDC50B P4HA2 CASK LASP1NB PALM2AKAP2 HHEX TESK2 SLC29A1 GPR183 ZNF154 SYNE3 PLEC MTHFD2 ENPP7 SLC2A1 EGR2 EVC2 RHOBTB2 BAK1 VCAM1 PTGIS GPR27 IRS2 CCDC141 ZFYVE9 TIMM8A JUNB CKB STYK1 ZNF75A YPEL2 PDIA6 MAMSTR SPHK1 TNRC18 MAST1 DCPS POLA2 TDRD7 SYPL1 ADGRG1 HOMER2 TMEM80 RBPMS2 RAB11FIP3 MS4A7 TRIM69 PFKFB2 ACVR1B PSMB8 TENT5C RAB34 PCSK6 CASP6 B4GALNT1 ERFE INSIG1 OGDH MATCAP1 AKAP12 PWWP3A TCEA3 CRYBG1 HMGCS1 SHF CD86 FAM162A CUX1 SLAMF6 CRACDL SLC19A1 ZNF555 FBXL13 LAMP3 CCDC85B DLL1 UST MANSC1 EPB41L2 LGALS1 VDR SMIM14 GZMM RNF213 ERN1 MTX3 ERICH3 ADAM19 NKD1 ARHGEF17 KDM6B GRK3 EIF5AL1 COL6A3 AHDC1 MPZL2 ZNF266 PSAT1 ITGAE EPHA4 HLA-DOA DNAH10 ATF3 SOCS3 CERCAM CDCA7 KRT86 RILPL2 STING1 NCR2 NTRK2 BHLHE40 STAT1 FAM209B ARID3B GALE CLDN12 RGS12 DUSP1 SLIRP SCN9A WHAMM PHLPP2 USP35 KLF13 NUGGC ZNF135 APOL4 DPF3 BRD3 LRP8 DENND5B DAB2 GNAI1 DBP PTPN12 TSR1 BCL2 CAVIN3 MTMR4 RAB33A F8 LEPR HEATR4 DMRT2 FHL1 PDLIM2 IDH3A C10orf143 CDKL5 DNAH11 TCF7 ZNF396 RHOBTB3 DPP4 C11orf65 SIGLEC7 DUSP5 ABCD2 TREML2 RAB40B BCAT1 FKBP4 A2M CXCR4 C22orf15 TENT4B SNPH HGF LAMP1 LTBP3 ALCAM JAKMIP1 ZNF223 RALGPS1 ZNF441 CD28 NCOR2 CACNA2D2 LOXL3 C3orf52 PTCH1 KIF5C RASD1 AK9 TALDO1 KLHL23 KCTD21 GADD45G CCDC80 PFKM GMPR NCKAP1 MIX23 NAMPT SH3BP4 EML2 PRSS21 ZDHHC7 BACH2 NOL4L LTB SLC27A1 LIMA1 DRC2 MYOF TPI1 IL12A ARMH1 RESF1 LIAT1 FBXO34 ZNF727 RGCC NHSL2 FCGRT CTLA4 WWC2 LGALS9 NEURL2 TMEM38A KISS1R ORMDL3 CLPB ZNF215 SEMA7A PTGES IFI27 TMEM63A NINJ2 RNF135 ZNF737 ST8SIA4 OAS1 CSF1 TARS1 SOCS2 FDFT1 RASSF8 YWHAE RXRA SCD BEX2 MPZL3 MYL6B ANXA6 ZSWIM5 CCT5 GRAMD1C POGLUT2 OBSCN CTSC CD226 MORN3 PCBD1 GLI3 NEK6 ODAPH PGD SPCS3 ERO1A RNASE6 OR3A1 GIMAP7 NPHP3 AASS NUDT7 INAVA ADAM28 NUDT14 METTL24 SPTBN5 CLCF1 PROX2 LDHD TERT NMT2 LY86 BICRA RUVBL2 SPDYA EGR4 PODN ADCY4 PGGHG PLS3 ALKAL2 MSMO1 SCIN TRERF1 HSPA2 ZNF512 SLAMF8 ZDHHC9 CTRC SIGLEC5 DNAJC12 MAK16 ZNF211 LRRC43 TET3 CDC45 ZNF595 RHOXF1 SCARF1 HSD17B11 FOXD2 MST1R FMC1 DYSF AREG NLRP6 TNFSF9 PCYT1B KANK1 CA13 GPI MRC2 HELB ACSS2 MYL4 SPATA24 TRIM3 TMEM43 WDR4 KLRG1 IFI35 APBB2 SBSPON SH3RF2 CXCR5 ENPP1 ZNF17 EAF2 NCR3LG1 TNFRSF25 ESPN NAIP BAX CREG1 APBA2 MMP24 TMEM154 BOK SIRT4 COTL1 HDAC5 ARMCX4 HLA-E ZNF569 GCSAM ARRB1 MIMS2 STK16 BCL2L15 ACKR3 CLNK C2CD4D HIVEP3 SPMIP8 PRDM11 C12orf75 PTTG1 UCHL1 XPO5 XCL2 ROR2 TPM1 BTN3A2 DLEC1 MMRN1 FLT1 RASA3 ANTXR2 STK33 OR1A1 ZNF682 GALM WARS1 CIITA ADCY9 CPT1C ZNF404 CLUH NBPF20 SYNJ2BP C1orf162 IRF5 MPL DGKH ARSJ STX3 CASS4 HLX G6PD ZCCHC14 NET1 L3MBTL4 CHD7 TNC MPP1 FLNA GBP5 VWA7 SLC39A7 ANK2 IL15RA MMP25 SLC1A7 GARS1 SLAMF1 NLRP7 MZB1 BLOC1S1 CDKN2C ZNF285 CELSR3 ADD2 TCP11L2 FBXW4 SLC15A4 PROZ HLA-DRB1 SLC16A1 NCKAP5L HOOK1 PLTP BAZ2B TRAP1 MCAM MYO15B ZC3H12C MIB2 GPA33 SYNE1 ANXA2R DNMT3A AEBP1 NXPH4 GAS7 NCAM1 ISL2 PRF1 GLB1L3 TCEAL1 UTS2 STEAP1 TAF5L DMTN CLIC3 CFAP263 BTG3 TGFB1I1 TMCC2 RHOBTB1 TKT GSTT2B NEURL1B SCARF2 BTN3A1 SEC24A MAPKAPK3 YAE1 DLL3 STAP2 KIF13A TNRC6C DTHD1 DENND11 CD3G PPIB ELL2 ZNF320 FABP5 ZNF91 FAM241A SLC22A15 ASB9 PTPRR MT1E CCNJL BCAS4 VASP JPH2 RASGEF1B BCAT2 CBX4 PHF5A DNAJC5B CYTL1 CATSPERE STRIP2 ZNF318 BOLA3 ZNF582 HYOU1 NADK2 ZNF284 CLPP PPP3R1 MBOAT4 PACS2 APBA1 BPTF DNAJC28 PHETA1 TIAM1 BMPR2 RFX2 SIDT2 TLE1 RNF157 TNNT3 AMIGO2 PGK1 ANXA3 EPYC ITM2B GPR132 ZFHX3 C3 ZNG1F PLCB1 FADS2 PAICS CYP26A1 LBH SLA2 DENND5A PSMD3 NPIPB3 HHAT CD70 SCN1B DUSP6 ENTPD1 FCRL6 TNFRSF10D VAX2 ITGA4 GIPR IFI44 LY9 CYTIP LGALS4 IRAK3 TOM1L2 PIGA ETF1 TBC1D14 CGAS KIFC1 NECTIN1 PNRC1 KRT2 ZNF506 ZNF649 PLXDC1 MITF TTC39C SMIM10 ZFP28 OPRD1 PRKAR2B POPDC2 CCDC30 GOLGA6L9 IFI44L RGS6 ARHGEF3 ZNF618 THBS4 GPR155 AIM2 REEP6 FCMR FLACC1 BBOF1 ARHGAP32 CCDC146 ZMYM1 LAG3 C13orf46 PPP1R8 EPHA1 XKR6 GPRIN3 TLE2 TLR1 RPH3AL EGFL6 PCF11 PDLIM1 PTPRB QPRT PGBD2 MAN1C1 LAP3 GFPT2 PPIF SNX16 LDLR CABLES1 ZNF415 BTBD8 TMEM97 SENP7 TAMALIN ZNF471 ANXA9 NEK11 STRBP BMP8A EVI2A RTL5 H1-0 BCL6B RAB3D CALN1 CYS1 AK5 ADAMTS10 PTMS PTTG2 PTPN14 RFC2 GKAP1 ANXA2 STARD6 PDK2 TULP4 HMOX1 MILR1 YBX3 SLC9A5 WSCD1 ABTB2 RFK MINDY2 IFIT2 TMEM178B PA2G4 TSHZ3 CIMAP1B CATSPER1 RAI14 RIMKLB B3GNT5 PEAK1 VNN2 ZMAT4 ARHGEF33 ZNF844 CAMK2N1 KSR1 GINS2 GAPDH SLC29A3 CNIH2 KCNA2 FAM193B PHACTR2 AP1S1 MTHFD1 PIMREG PDF SEMA6C TSHZ1 MYB WNT11 ADRB2 GK IGLL1 NBPF1 ZNF835 ZNF540 ODAD3 RGS2 C7orf57 SLC25A42 ZNF267 CYCS ZNF433 DAPP1 C1orf21 HIP1 SQLE ZNF599 TNF ZNF875 BTK ISG15 TMEM71 ZNF554 EPAS1 GAR1 GBP1 ANTKMT PROK2 DYRK3 FCGBP ZNF880 CEP19 CD44 COLQ JAG2 ITPR1 SLC2A8 INSR SORD MKKS PEX11A ME2 ZNF250 VASH1 MANF KCNN4 ZNF347 ESM1 CCDC152 ZNF792 C19orf81 DNAJC18 IGFBP2 OR10A2 MORN4 AHNAK ZNF229 BYSL ZNF607 ARMCX1 MCL1 CFAP54 HK2 THBS1 SREBF2 NIPAL4 HSD3B7 RAPGEF5 NAT14 CTSV PRRG4 SESN1 CD200R1 LRRC2 PPFIBP2 RUNX2 SMARCD3 RADIL LTF RGPD2 CDYL2 CNTLN BNC2 BICDL2 CYP4F22 LONRF3 PTPN4 COLGALT2 VAV3 ZNF221 CCR3 SFXN1 CD8B2 PLAU CA8 PSMB2 LRRC59 TNFAIP8 SLC27A2 PLEKHM3 RCC1 C4orf50 CD79B ZBTB4 BEX4 B4GALT6 CREBRF SCIMP G0S2 PINLYP ROM1 PITX1 ZNF630 NME1 SDF2L1 C1QL1 ICOS ELOVL6 PIR NAGLU KLHDC8B SNRPD1 PLCL2 BBS2 RAVER2 IFNG GSTM3 AIFM3 SHROOM1 LLGL2 TIAM2 ZDHHC11B DNAAF11 DPP3 YPEL4 ZNF853 TGFB1 CCL3 ADGRL1 YJEFN3 TCEA2 TIPARP ZNF575 HEMGN FOSL1 CPPED1 ANK3 KRT81 FTL TRIM46 RPL36 MTERF2 ATP8B4 ZNF516 ZNF300 SLC11A1 LHX4 TAGAP DDR1 TMSB15A MTURN CCNA1 COMT ITGB1 DYRK1B SELENON ZNF786 DACH1 SERPINA1 SPMIP4 ZNF383 ECE1 TM7SF2 SH3TC1 TSLIG3A SHC4 ZNF442 PYCR1 ROPN1L ADGRG5 CDHR1 ARHGAP42 GPR35 LSR GCHFR RCC2 CPNE2 ID3 APBB1IP SMPD3 IDUA CDCA7L FERMT2 KALRN LZTFL1 SLC16A8 ARHGAP10 PLXNA4 FGF22 ARHGAP26 EHF SERP2 TGFBR3 IL7R TNFRSF8 ZNF541 TLR2 CPED1 PNP FOXP4 SLX4IP CAPN5 TUBG2 PSMA8 SVIL FGD3 GIT1 SPNS3 ZNF302 ADGRA3 USP18 ZBTB10 PYHIN1 SV2A MATK SLC7A1 B9D1 UPB1 CLN8 KIF2A DYRK2 TLE4 CEND1 GLIPR2 MOK L2HGDH SOX4 CDA ITM2C RNF43 MRPL54 AKR1C3 CCDC47 ZEB1 KPNA5 TPST1 SLC49A4 GZMK EXD3 RAB19 MYDGF ZNF274 PLEKHB1 HPGD POPDC1 CCR5 DIPK1A CXXC5 CNTNAP1 ATP10A PYGL ME1 RHPN2 NCF1 ABHD15 MRAS CYP51A1 ZNF418 VAT1 BDH1 NATD1 FAT2 DNASE1 DOCK9 ADAM9 ZNF382 ABLIM1 RRP12 ORAI2 NLRP1 MAPK3 ERCC6 PRR29 EIF5A CD4 FAM222A NOB1 EVL DERL3 BAG3 KRT79 SELENOI BMAL2 ASCL2 DLG5 SLC46A3 KCNK12 CDK20 NDRG2 SEMA6D SNRPF AHCY PINK1 GPNMB SLC6A16 TRIB1 FAT4 FILIP1L ROR1 ITPKB BST2 ZNF566 HBP1 DMD PIM1 STARD8 MRTO4 PDZD4 MAPK6 SARDH HYAL3 LMNB1 PRR5L TMSB10 CYP19A1 CELA1 CCDC191 CYTH3 GSAP PPP1R26 ATAD3C CCDC6 ZNF572 NR3C1 GPR153 NKD2 ZNF502 ZNF10 POTEE EVI5L NFIA ALPK1 ANKRD6 SLC44A2 CCDC92 SPTSSB PPARG ZSWIM1 AIFM2 MTCL2 MMP9 ZMAT3 SLC26A6 SGCB BCL9L NPTX2 CCDC181 DOCK1 RIMBP3 TXNDC17 ZNF879 UCK2 CDH2 LUC7L CXCL8 PIK3IP1 AIF1 SIX3 TMEM98 ALDH1L2 KRTCAP3 PDE4B HLA-DMA KLHL29 FOXB1 TTLL10 ZNF222 ZNF571 STXBP1 FST HDIP1 ZBTB32 UNC45B KANK3 WIPF3 MCF2 BAIAP3 SLC9A7 IGF1R GSN HES6 MYO18B EEIG1 HMHB1 ADGRG3 MTHFS ABCB1 CTPS1 ADHFE1 SBF2 STARD4 DESI1 TUSC1 MTCL3 ZC3HAV1L PPP1R15B TESPA1 P3H4 GCAT ZFR2 EFR3B MGAM KLRB1 HOXB6 ANXA5 BCL6 ROBO3 IFNGR1 PELI1 ZNF239 JAG1 IL27 OSBP2 DCUN1D3 SGSH ZNF30 PRKCZ AKT3 ACVR1C CEP126 IL1R1 ZNF600 DENND3 EXPH5 HEG1 SGSM2 ZNF84 PTGFRN ZC2HC1A PARVB LRRC37B ARMCX5 BTG1 RPL22L1 ISG20 C3AR1 NAGA XPC PADI4 DRC11 ZXDA EML1 ALDOC CALCOCO1 TRPV2 ARMCX5-GPRASP2 TPGS2 LYZL6 EVA1C MOCS1 RHBDF1 HMSD SLC17A9 RNF166 PROCR RGL1 DENND10 CARNS1 PIP5K1A PHLDA1 TTYH3 ZNF287 MYBL1 LRRC8C FCHO2 SACK1G TMA7B CLN3 FOXP1 CD19 TOX2 DNM3 ZNF470 AMOT FOSB LGALS3 IL23R JAML ARRDC5 MACC1 H4C5 OTOF RHOU ICAM1 EGR3 CHMP3 PCED1B FGFR1 RND1 ZNF532 PRKCE KIAA1549 LRRC8B SLC2A11 OSBPL6 ANKRD12 ZC3H12B LDLRAP1 GLCCI1 NRP1 SAV1 TIGD7 PRKCD IFI6 PCMTD2 MYRF HSPB1 CPNE7 MRPL12 HLA-DQA1 COXFA4L3 C8B CD40 NBEA ZNF510 JAZF1 MED14 LIF TRAF4 LMAN1 ANKRD18B FCN1 DAPK2 DUSP3 RNF130 SLC1A4 DIP2A PRAG1 EBP CBX7 STC2 BLTP3B PLEKHA1 NFE2L3 ENO1 RRM2 DAAM1 FAM43A THAP9 MAP2K5 ACSL6 HLA-DPB1 SPAG6 TIGIT TGM2 PODXL SLC35F2 ACSL4 MXI1 S1PR5 CFH PDIA4 ADGRL2 LINGO2 CHRNA5 RELL2 EGLN3 B3GAT1 TMPRSS6 PYROXD2 SH2D1B NQO1 FES CRACR2A KIT POC1B IVNS1ABP MSC BIN1 ZNF350 OSM PTPN13 FH LRRC75A ERV3-1 TK1 ZNF80 MSH6 HNF1B CTDSPL ZPR1 ARL3 PPP1R13L SNAI3 FBP1 CXCL16 IL2RA ITGA2 GATD3 BTBD2 TRPA1 SIGLEC9 TYMP FAM234A IGFBP7 ARAP2 PDE8A S1PR2 GPR83 LIPC SCML1 RAB27A RGS17 ZNF713 DOCK3 TPD52 CCND2 RBBP9 ALDH1B1 ADGRB2 DGKG EPB41L4B TMEM86A ZNF568 MPZL1 KLF7 JHY TLCD3A SGK3 ETNK2 UGGT2 ADCY3 MRPL23 PROS1 DNMBP FAH VARS1 MLXIP SIM1 SUMF1 PTK2 ZCCHC18 NANS KLRF2 KLHL6 LAYN N4BP2L1 PTPRK ACACA LRFN1 PRKD3 SORL1 ABCG1 CCR1 RETREG1 EFHC1 CLU HSPA1A ZNF234 NBPF19 SLC16A3 WWTR1 L1CAM PLPPR2 SHISA2 ZNF596 HOXB5 NOL3 VWF ZNF470-DT CALR KIF26B CAMKK1 TXNIP HRH2 SORBS3 ENPP3 MAGEF1 ASB2 NBPF11 REEP2 FMOD ZNF695 PPA1 ARG2 FHL3 ACAT1 RNF145 ATP8A1 NEK3 PRDX2 TUBA4A AGPAT3 CLIC5 RNF152 CSF2RB NHS RAB37 BMP8B FAHD2B MAST4 ZNF429 SEC14L1 MYH3 SELENOS SLC25A30 ZNF605 RASGRP3 AZIN2 RIMKLA TIPIN GIMAP1 HSH2D AGAP1 FAM131B CD9 TBC1D16 GNAL PYDC5 KCNMB4 CD300A ZNF493 ARAP3 ZG16B LUZP1 CALHM6 HNRNPK MYO1C RTN2 ZNF578 ANO9 ILDR1 FBXO43 CDK6 POLR3G ST6GALNAC6 FBXL17 ZNF799 SOX18 SMURF2 GPR34 CES3 VSIR DAB2IP MYO1A MUC1 SPTLC3 PDCD4 FUT8 PHLDB2 HYCC1 FUCA1 ITGB4 SLC25A45 RNPC3 STEAP1B ITGA6 MGAT5 SLC4A10 TANC2 JMJD7-PLA2G4B FBXO16 H1-4 GFOD1 POU6F1 ZNF667 ZNF439 CAMK2G SCARB1 VWA1 SREBF1 CCDC144A VSIG10L PLP2 PPP1R14B LRRC56 ACAT2 TUBB6 ARAP1 KIAA0513 SCUBE1 KIF7 AP2B1 ACTR3 ADAM15 CRIP2 ZNF577 RMDN2 MCOLN2 DOK7 TRPS1 URB2 ZNF501 DDIT4L MAP3K20 TCEAL3 ZNF610 TMEM91 CTSG ANGPTL4 ITGB8 ZNF704 CDH17 PTP4A3 SLC48A1 HDAC7 ECHDC3 ALOX5 PTGER3 FAM110C ADRA2B LYPD3 CD74 MPDU1 APOL6 NPDC1 PLXND1 ELOC ACTB SLC41A2 ZNF831 XCL1 NID2 ZNF528 IFITM10 BEND6 BMP2 GEM ADCY6 NTAQ1 CD274 SMAGP ZNF226 SQOR APLP2 COA7 OTUD7A CIB2 CNR2 MRPS15 CCNB3 ZBED3 MRM1 ZNF677 RGS9 CHCHD10 CDH23 PLGLB1 SPON2 OCSTAMP ING4 DDHD1 VSTM4 KIAA1614 ACTA2 DNAJC6 ZNF549 CISH OGFRL1 PIM2 KLHL22 CD83 CFAP45 RALB DIXDC1 SPINK2 NAP1L3 ZNF573 ZNF836 FASN GPR25 ANKRD28 SMAD1 FAM227B ZBTB44 XKR8 HMBS NLN BCAR3 CMKLR1 MAPK8 NOXA1 RAB15 ZNF773 HLA-DQB2 PMEPA1 LHFPL2 NOM1 CD101 CASTOR2 SOX13 STMN3 IL16

Column: cir-24-0746_table_s3_suppst3.xlsx-TF_K562_exp_p_vs_mag_iso_c-Transcription_regulator; cir-24-0746_table_s3_suppst3.xlsx-TF_K562_exp_c_vs_mag_iso_c-Transcription_regulator
Genes (266): PKNOX1 TFAP2A ASCL1 OTX2 KLF3 MAFF ZBTB33 KLF6 ETV4 ZEB1 TFAP4 E2F2 CLOCK IRF3 TCF4 GATA6 KLF13 NR2F2 FOXP2 ARID3A RELB SPIB NANOG SMAD5 SMAD4 ETS1 RFX5 NR4A1 KLF9 MNT ZFX ATF6 STAT1 BATF ZEB2 NCOA1 EBF1 ZNF740 HMBOX1 POU2F1 FOXM1 MAF FOXJ2 JUNB PAX8 ATF3 GATA1 RFX1 SOX11 PBX3 CREM SIX5 ATF1 REL STAT3 PPARG E2F1 ZNF274 TP73 NEUROD1 RUNX1 NFATC1 CEBPA NR1H3 NR1H2 MAFB BHLHE40 CTCF ELF1 MEF2A TAL1 BACH1 ATF2 ZBTB7A NFKB2 E2F7 MYBL2 PGR LYL1 BMAL1 MYOD1 SP1 BHLHE22 ETS2 USF1 HIF1A SOX13 STAT2 MXI1 PPARA STAT4 TCF12 SP3 RFX2 GFI1B FLI1 NR2C2 HNF4A LEF1 TEAD4 NFIC THAP11 STAT6 NFE2L1 CREB3L1 MAX NFE2L2 EPAS1 TCF7 GLI2 ATF7 MAFG CREB3 MYC THAP1 RUNX2 SOX9 AHR CTCFL HSF1 FOXO4 NCOA2 FOXO3 RBPJ PBX2 PROX1 ELK4 PAX5 STAT5A TCF7L2 HNF1B TBX21 ONECUT1 KDM5B NRF1 NR3C1 EOMES JUN NR5A2 HHEX HNF4G PRDM1 HINFP MITF SREBF2 DUX4 TFDP1 E2F5 PRDM14 KMT2A ATF4 NR2F6 ESRRA ZNF639 ZBED1 HBP1 FOSL2 BCL11A MEF2B IRF4 IRF9 ZNF384 ETV1 MYB FOSL1 ZBTB11 CREB1 PDX1 CDX2 SMAD3 POU5F1 HOXA9 ZNF263 PAX6 GATA3 POU2F2 VDR E2F3 ERG TGIF2 NR2F1 BACH2 IRF1 FOXP1 SIX2 KLF4 MBD1 ESR1 RUNX3 GRHL2 BCL6 NFKB1 ELF3 TFAP2C KLF1 TP53 JUND MAFK TWIST1 ARNT ZNF217 STAT5B KLF5 USF2 TP63 MEIS2 RELA TEAD1 TCF3 TBP TEAD2 ZKSCAN1 EGR1 NFATC2 SP4 EHF HOXB13 POU4F2 IKZF1 ZNF24 RARA SREBF1 ELK1 CUX1 NCOA3 ARID2 SOX10 FOXO1 SPI1 FOXK2 GATA4 CEBPB CEBPG LHX2 SNAPC4 XBP1 FOS ESR2 FOXA1 CEBPD GATA2 IRF2 GABPA RXRA AR E2F4 MBD2 SOX6 ZNF592 ELF5 SP2 MYCN SNAI2 MEF2C NFYB NFYA MAZ FOXL2 ZNF143 YY1 SMAD1 MEIS1 E2F6 WT1 NFE2 SRF

Column: cir-24-0746_table_s3_suppst3.xlsx-DEG_K562_exp_c_vs_mag_iso_c-Ensembl
Genes (1076): PHLDA1 TTLL10 ZNF585B SLC7A1 FAAH PLXND1 SLC25A30 GZMA NFIA KLHL6 RMND5B KIF7 SIX4 CTSF ADAMTS10 DAG1 ZNF626 PLPPR2 JAZF1 FAM209B PTP4A3 CBX7 MSMO1 STARD8 LMO7 LY9 ABTB2 LOXL1 C11orf65 PDCD4 ZNF69 VAV3 HEMGN ZFHX3 B4GALT6 TANC2 RAB40B CTSL BCAR3 PROCR TMSB15A CD6 LINGO2 AZIN2 TLE4 CAMK1D ACY3 LRRN1 TNFRSF18 GCNA PLXNA2 DPP3 CCDC152 SSBP3 CLUH SBK1 CLCF1 ZNF10 VASH1 ISL2 LIPC TTC32 NPTXR PFDN6 INSIG1 AIFM2 SPOCK2 MAGED2 BMP8B JAKMIP1 FST SCARB1 NAP1L3 KCNA2 PKM CPNE2 ADCY3 KCNA3 CARNS1 PIWIL2 ZSWIM5 SPON2 MYRF ALCAM SERPINA1 ACSL4 DNAI3 TLR1 ADGRG3 MMP25 ZG16B MAP7 MGAT5 TGM2 FADS2 ATP10A UST ARG2 FBXO16 C5AR1 MTMR4 GPRASP1 ZNF425 FZD5 MAPRE3 ZNF528 CCR1 GIMAP1 CD70 RAVER2 CDHR1 CCR7 CSF2RB RASGEF1B PODXL2 PRDM1 CDH2 LGALS9C ZNF215 ALOX5 FERMT2 DAAM1 TOX2 PAPOLB ADGRL2 KLF5 TCTN2 ZNF75A HLA-DRB1 PROK2 UAP1L1 DIXDC1 GNPDA1 TSHZ3 PPIF AREG RAPGEF3 DDIT4L INPP5A TTC39C MTURN AFDN ENO1 ROPN1L TFEC RIMKLB TMEM200A EPHA1 SREBF1 FTL PRKAG2 KLF1 ZMAT1 RAB3GAP1 SARDH GIT1 ROR1 ZBED3 ELOVL4 IGFBP7 TCEAL3 PTMS SEC14L1 KIF26B CLBA1 ELL2 FAM13A NAV2 PRR5 CRACDL ZCCHC14 KRT81 TPM1 P4HA2 SLC15A4 HSPA6 ZNF554 MCF2 SLC2A1 CHCHD10 ENTPD1 CRACR2A DHRS2 CACNA2D2 HYOU1 PPARG ZNF667 ZNF439 PRORP ZNF577 HLA-DRA CELSR3 PERP ZNF559 NFE2L3 LTB ZNF630 CD40 KIAA0513 ANKRD53 TIPARP RGS6 KCNK5 KCNN4 MPZL2 POPDC2 TUSC1 GMPR NLRP3 MAFF CXCR4 HLA-DQA1 UCHL1 CHST2 VSTM4 HBEGF TRABD2A DIP2C ETNK2 ITGAE PTK2 CD3G AFAP1 MZB1 LHX4 PAWR PCBD1 RASGRP3 PELP1 NIBAN2 B3GALNT1 MSC SGCB NBPF20 CCDC144A LILRB4 GKAP1 RUNX2 VDR THEMIS ZNF302 PATZ1 MRM1 BMAL2 RNF152 DACH1 PELI1 HSH2D ZBTB44 ALDOC BAK1 PRCD PTPRK RNF145 CDH17 APBA2 NKD1 EFHC1 CIITA CLIC5 PTGS1 KLRB1 C1QTNF3 MS4A7 NOTCH2NLC LOC400499 HNRNPLL ADGRE1 BCAT1 CPPED1 AGPAT4 FBP1 SV2C TNC PDIA5 GALNT2 HOOK1 FASN ZNF493 ITGA4 DNAJC6 APLP1 SOCS1 YPEL4 POGLUT2 FHIT GAS7 ZNF506 GFOD1 AEBP1 HLA-DPB1 ASCL2 RBFOX2 MPP1 FOS OR52N4 SNPH NRN1 TNNT3 HYAL3 TBC1D2B ARHGAP26 CDC50B CAVIN3 CAMKK1 PPP1R3B NME8 PPP1R26 EVA1C HEY2 AIM2 ZDHHC9 NUMBL HPGD CEND1 TLR4 ASB2 TREML2 ZBTB32 TRIP6 FAM3C ZNRF1 MUCL1 RPTOR SMCO2 KALRN CHKA GALNT12 TKT UBE2L5 TAF5L TSGA10 SLC9A7 TENT5C STYK1 AUTS2 VPS9D1 FES ITGA2 SMAGP NEURL1B FGF22 SLC19A1 NR1D2 KIF5C NEK11 BCL6B PDCD1LG2 PRKCZ VSIG10L ROM1 PIP5K1A NLN ZFYVE28 PTPN14 ANKS6 EPB41L2 PIK3IP1 SERPINI1 PARVB PROX2 RHBDF1 TPM4 CHRNA10 KRT86 TPST1 CDYL2 EXO5 PCMTD2 P3H4 KIFC1 SDF2L1 ARHGAP10 RYK RASSF2 SLC27A2 OTOF IFITM10 SRGAP3 ZNF471 FOXB1 GRAMD1C KANK1 ADGRL1 KCNH3 BOK CTH EIF5A SNX21 ZBTB20 CAPRIN2 SHC4 CDH24 COL23A1 ICAM1 ETV4 CFAP45 AHR FAM131B ZNF300 ZNF852 DISP2 GARS1 BICDL2 S100A4 CCND2 EEIG1 ANKRD6 MAMDC4 BEX5 ZNF578 ADAMTS1 KSR1 FAH GGTA1 PIR MANSC1 BTN3A2 RGCC SLC1A7 CD38 LAMP3 PYGL DRC11 CLNK HLA-DQA2 KLF3 CALR APOE GLI3 GPR63 GPR27 AK4 B4GALNT1 MRC2 DPP4 G0S2 ZNF365 ZC3H12C DTX1 GAB2 VARS1 GCAT TCFL5 PLK2 SLC6A16 ATP8B4 TC2N CREG1 ESM1 GEM AXIN1 SPTSSB NXPH4 CRIP2 KLF7 PPFIBP1 TRIB1 ZNF30 JHY EXPH5 ZNF683 CCNJL ZNF793 ST14 SLC16A1 SACK1G DNM3 CD74 MAPK6 SLC2A11 PTPN3 KCNE1 INF2 SERP2 CYGB CYP51A1 FAIM2 TESK2 CA13 DYRK3 LGR6 H4C5 TIAM2 RADIL CPNE7 KANK3 C22orf15 RNF169 IRF4 LDLR JAG2 VASP ANTXR2 CACFD1 RAB34 GAPDH RNF207 KISS1R BEX2 SERPINB9 ARHGEF17 PLEKHB1 NUDT10 INAVA RDX ERFE SESN1 LEF1 DNAAF9 ADAP1 CPT1C EBP TBC1D2 RHOBTB3 PLXNC1 LBH BMP2 PTPRB TALDO1 ZMAT4 WWC2 FZD3 DHRS12 PTGES CD274 PRSS2 SELENON INSR ITGB4 ZNF573 ILDR1 DUSP5 LIAT1 PLA2G6 NOL3 SYNE3 ADGRG1 NOXA1 IFNG TNFSF14 LRRC59 SELENOM EPYC CERCAM MITF PPP1R14B MIX23 B3GNT9 SLC12A7 IFI6 PRRG4 ELOVL6 C3orf52 ACTR2 SEMA5B C1QL1 HLA-DMA PCDH1 FCRL6 STC2 PLXNA4 FGFR1 KIT B9D1 ZC3HAV1L RNF157 RCAN3 TMPRSS6 SCD RHOU TKTL1 OBSCN PLAT OTUD7A SLC35F2 ZNF677 SPIRE1 HDGF RTN2 MAMLD1 MYO15B GCH1 NTRK2 NPTX2 TCEA2 ENPP5 GNB4 PTPN12 SPTBN5 XPO5 BCL2 B3GAT1 NQO1 TLR2 CFAP298-TCP10L CRYBG1 NEIL1 GOLGA6L9 ANKH LGALS1 ZNF347 GPR183 MXI1 ANXA9 RAB37 ME1 C1R PFKP CDA ARSJ SREBF2 ZNF704 PALM2AKAP2 TCEAL1 AASS NCKAP1 ADAM15 PAICS AFAP1L1 TPGS2 OAS3 PCSK5 CHODL PROS1 FDPS RRAGD DUSP3 XKR6 ZNF853 MAN1C1 ABCD2 SOX4 HKDC1 MN1 AP1S1 ZEB1 HPDL RASSF8 INAFM2 PPP1R8 PKP2 ARMCX4 DESI1 TANK ITPKB RGS12 DGKG EPB41L3 IL1R1 LGALS3 MAP3K20 C5orf63 LRRC8B CABYR GPI LRRC2 GPR34 YWHAE STAP2 SLFN11 VWA7 PDE9A EAF2 NCR3 MAZ GPAT3 GNAI1 MAP3K21 IL2RA DHCR7 RAB19 MGAT5B KLRF1 CAPN2 ARHGEF10 ANXA6 TMEM117 TMEM63A SPATA6 ZNF229 AMIGO2 ZNF583 BMP8A FAM43A ZNF284 ZNF665 MCL1 TENT4B RETREG1 MUC1 TNFRSF25 SLC1A5 MYB YJEFN3 STEAP1 ADGRG5 BAX ZNF485 HDAC9 PWWP2B TCEA3 MATCAP1 RGL1 EPHA4 KCTD19 PIP5KL1 G6PD MRAS CD9 KCNK12 MAML2 MEX3B NECTIN2 CITED4 NUGGC ST8SIA6 CMTM8 CYSTM1 CDK6 SYDE2 C2orf15 COL6A2 BAMBI PMEPA1 IL32 ALDH3B1 ICAM2 EPHB6 PACS2 IGFBP2 TXN MYO1G SLC4A10 MB ACOT11 PLCL2 FOXP1 ZNF354A COL11A2 USP6NL FAAH2 LAG3 TSC22D1 BTG1 TPI1 ST8SIA4 DNMT3A TNFRSF10A CD79B ACP2 NEFH PLS3 MYO1C EGR3 BTN3A3 FABP5 ZNF285 MYOM2 PDZD4 DMRT2 ETV1 ITGA6 RYR1 EBF4 IGF1R DAPK2 GCA KIF13A ZFP3 SPAG6 CNR2 NLRP7 IGFBP4 LRMDA CTNNA1 SV2A ZNF541 MARCHF3 E2F5 GRK3 TPD52 ALDH1L2 PARD3B ZNF572 CD4 SIGLEC5 NCF4 SMKR1 UNC45B TTC39B ACAT2 FBXL13 BBS2 GZMK C7orf57 LRRC43 NCR3LG1 FBXO43 UBE2E2 RPS6KA2 SCML1 CYTL1 ARMCX1 ITPRIPL2 ZNF283 POU6F1 NOM1 ABAT NINJ2 SCARF1 FADS1 TP53I11 ZNF596 PLXDC2 SOCS2 TMEM273 SLC39A7 KIFC3 EML1 FSCN1 CD101 CCR5 SDC4 CTSH HLA-E LOXL3 SMIM14 CASTOR2 GLIPR2 ADARB1 ZNF540 MCOLN2 SNX7 LONRF3 TLE2 ZNF763 KCNMB4 SLC7A5 MLLT3 QPCT GAS1 TMEM86A BAIAP2 OGFRL1 CYTH3 WIPF3 FAM234A SLC2A8 CCDC47 HLA-DRB5 AGAP1 WDR54 CMKLR1 HIVEP1 NLGN4Y CD109 ZNF582 PHLDB2 CUX1 AQP3 FCN1 SBF2 ADGRA3 CDCA7L SCML4 PTGFRN PFKFB2 C10orf143 FCMR PRDX1 MERTK CLN3 SLFN14 SH3BP4 TSPAN13 APOL6 C12orf75 TNRC6C DDAH1 ZNF727 SLCO4A1 COL9A3 DAB2 MGAM HMOX1 POC1B C13orf46 HLA-DOA PGBD1 GLDC USP43 PDE4B DOCK1 DENND5B RAB31 CLIC3 NUDT14 KLHDC8B KIAA0319 HLA-DPA1 SVIL APBB2 HMSD MYOF ZNF501 UCK2 SUSD3 NCKAP5L BEND4 LSR AP2B1 HES6 LRRC25 MYH3 PRF1 DPYSL3 ZNF32 HMGCR NDRG2 ZNF415 FSTL1 GLP1R TRIM46 SNAI3 LMNTD2 PLCB1 DPYSL4 ZFP28 GLB1L3 FCGBP ANXA2 HNF1B CTSC EVC2 FCGRT GRIK4 HMGCS1 CRYBG2 CSGALNACT1 RBPMS2 RNF130 MT1E XPR1 BHLHE40 FNDC3B LHFPL2 OLFM2 KHDRBS3 VNN2 MCAM ZNF502 SMARCD3 HLA-DQB1 DENND11 CCNA1 RASA3 HLA-DQB2 FOXP4 ORAI2 MANF TNFRSF8 MAST1 TRAF4 ITGB7 ACVR2A STMN3 RHBDL3 PLEKHA1 TMEM169 GNAL GIMAP7 GPR15 ADAM19 KIR2DL4 IFNGR1 DNAH11 PRSS57 ACHE DUSP1 TRMT10A ZNF135 DNAJC12 MID2 CIB2 TBC1D16 NPDC1 CEP126 LSS CTDSPL PTPRE PLEKHA7 SPRY2 BTN3A1 PPP1R13B PCID2 HHEX CIMAP3 EGLN3 PIAS2 C1orf162 L3MBTL4 ZNF516 FLNA BCL6 PHETA1 ZSCAN18 ZNF154 CNTNAP1 RAI14 ADAM28 HLA-DMB SLC7A11 GPR82 H1-0 DENND5A HSPA4L ZNF239 STRBP PIEZO1 C3 EPAS1 BAZ2B SGTB PRKAR2B L1CAM GNA15 ZNF610 NIPAL4 SMURF2 GPR18 GRAMD1B PLXDC1 C1orf21 ECHDC3 PDGFRB S1PR2 SPNS3 LDLRAP1 PROB1 CGAS URB2 ZKSCAN7 MOCS1 TCF7 CDKN2C FBXL19 EEPD1 AARD TAMALIN CABLES1 GPR132 SCIMP ZSWIM1 SORBS2 AHNAK NAMPT PLEKHG2 TRIP10 ZNF879 CLU PWWP3A ZNF382 SQLE PRDM11 KBTBD11 PYCR1 PCED1B MAGEF1 ITM2C YBX3 TLR3 AKR1C3 NFKBIE CASK NOL4L
